Paper: PMC6393479
Gene lists read by software from the paper's tables and supplementary files (Rummagene). Names were converted to human gene symbols, whatever the organism studied; row order is not kept.

Column: 41598_2019_Article_39048.nxml--Unnamed_0
Genes (7): TNF CXCL8 CBLIF IL4 IL2 IL6 IL10
